Paper: PMC11310580
Gene lists read by software from the paper's tables and supplementary files (Rummagene). Names were converted to human gene symbols, whatever the organism studied; row order is not kept.

Column: JCB_202401024.nxml-Table_1-Target
Genes (16): CD14, CD274, CD4, CD40, CD80, CD83, CD86, ICOS, IDO1, IL10, IL4, IL7R, ITGAE, LILRB4, PDCD1LG2, TIGIT
